Paper: PMC8614154
Gene lists read by software from the paper's tables and supplementary files (Rummagene). Names were converted to human gene symbols, whatever the organism studied; row order is not kept.

Column: JEM_20210836_TableS2.docx-0-Top_25_up-regulated_genes
Caption: with outcomes of HNSCC patients. To this end, we generated a C26 gene signature (**Table S2**)  shows the C26 gene signature  Click here for additional data file
Genes (21): OR5AN1 PARP15 IGFN1 BHMT GRM2 ABCC12 ZNF844 SEMA5B PAH SGK2 IFNLR1 GABRD SPON2 CTCFL BMP10 HMGCS2 OR2B11 CXCL1 VTN DMGDH GFRA2

Column: JEM_20210836_TableS2.docx-0-Top_25_down-regulated_genes
Caption: with outcomes of HNSCC patients. To this end, we generated a C26 gene signature (**Table S2**)  shows the C26 gene signature  Click here for additional data file
Genes (24): ANPEP MLPH PXDN AS3MT DKK1 TCEAL4 NEXN SLC16A2 MGST1 SLC16A3 BEX1 THY1 MME FZD6 POSTN CYBRD1 DAZ3 IGFBP7 CDH10 HTRA1 DKK3 GAS6 CLDN11 SLC38A5
